Paper: PMC10826742
Source: Rummagene, which extracts columns of genes from supplementary tables. Genes are given as human symbols even where the study used another organism, and not in the table's order.

Column: main.nxml-Table_1-Metabolism
Genes (6): METTL14 METTL16 METTL3 METTL4 METTL5 ZC3H13

Column: main.nxml-Table_1-Eraser
Genes (9): ALKBH5 FTO HNRNPCL2 IGF2BP1 IGF2BP2 YTHDC1 YTHDF1 YTHDF2 YTHDF3

Column: main.nxml-Table_2-Diseasea
Genes (14): ALKBH5 FTO GC HYCC1 IGF2BP2 METTL14 METTL3 METTL5 PC QPCT YTHDC1 YTHDF1 YTHDF3 ZC3H13
